Gene lists read by software from the paper's tables and supplementary files (Rummagene). Names were converted to human gene symbols, whatever the organism studied; row order is not kept.

Genes (5): CD14, CD19, CD34, NT5E, PTPRC
Column: OMCL2019-8426259.nxml--Cluster_differentiation_transcript
Caption: We evaluated the progenitor cells' phenotype as previously reported [12]. In **Table 3**  Cell phenotype of cells harvested from 22 runnersCD105CD73CD3CD14CD19CD45CD34

Paper: PMC6815530
